Paper: PMC8370814
Source: Rummagene, which extracts columns of genes from supplementary tables. Genes are given as human symbols even where the study used another organism, and not in the table's order.

Column: BMRI2021-6428873.nxml--Unnamed_0
Caption: GEPIA database and consistently found the same positive trend in M2 macrophages and TAMs (**Table 5**)  Correlation analysis between LAMA4 expression and maker genes of macrophage subtypes (GEPIA)M2 macrophageMS4A4AMRC1TAMCD68IL10M1 macrophageNOS2ARG2
Genes (7): NOS2 MS4A4A MRC1 IL10 ARG2 STIM1 CD68
